Paper: PMC3723491
Gene lists read by software from the paper's tables and supplementary files (Rummagene). Names were converted to human gene symbols, whatever the organism studied; row order is not kept.

Column: pcbi.1003128.s003.xlsx-AutRef84-Gene_Symbol
Caption: Supplementary **Table S1**  AutRef84: A Reference set of Rare and Syndromic ASD-linked genes. (XLSX)  Click here for additional data file
Genes (84): ASTN2, NF1, SLC6A8, AGMO, TSC2, PRKN, NLGN3, IMMP2L, NRXN1, PTEN, KIAA1586, PCDH9, RBFOX1, DLGAP2, OR1C1, TSPOAP1, CNTNAP2, NLGN1, DIPK2A, NTNG1, DPP6, XPC, GALNT13, KCNMA1, CACNA1C, FMR1, FABP5, TSC1, MBD4, RAB39B, SLC9A9, ANKRD11, FBXO40, SLC4A10, SHANK3, DPYD, RAPGEF4, SCN2A, RPS6KA2, CNTN4, MDGA2, COP1, RB1CC1, DPP10, SUCLG2, DHCR7, ADSL, CADM1, CA6, FABP7, ST7, SCN1A, MBD3, PLN, NBEA, FHIT, APC, MBD1, PCDH10, REEP3, AUTS2, CIMAP1D, DMD, MCPH1, AGAP1, AHI1, UBE3A, CACNA1F, PTCHD1, ARX, RPL10, CACNA1H, NLGN4X, EIF4E, JMJD1C, RIMS3, ALDH5A1, DMPK, AGTR2, GRPR, IL1RAPL1, CDKL5, SEZ6L2, MECP2
